Paper: PMC12686428 (part 3 of 10)
Source: Rummagene, which extracts columns of genes from supplementary tables. Genes are given as human symbols even where the study used another organism, and not in the table's order.

Column: 12276_2025_1573_MOESM2_ESM.xls-Supplementary_Table_11-Supplementary_Table_11_Curated_gene_signatures_used_to_characterize_neutrophils
Genes (431): ABHD2, ACOT9, ACSL1, ACSL3, ACTB, ACTR3, ADAM8, ADGRE2, ADGRG3, ADIPOR1, ADM, AFTPH, AGO2, AIF1, ALOX5AP, AMPD2, ANKRD11, ANP32A, ANPEP, APLP2, AQP9, ARHGAP26, ARLN, ARPC5, ARRB2, ASAP1, ASPH, ATG2A, ATG3, ATP13A3, ATP6V0B, ATP6V0C, ATP6V0D1, ATP6V0E1, ATP6V1C1, ATP6V1G1, ATXN1, AZIN1, B2M, B4GALT5, BACH1, BASP1, BCAS2, BCL2A1, BCL3, BIRC2, BNIP3L, BOD1L1, BRAF, BRD4, BTG1, C18orf32, C1orf56, C5AR1, C9orf72, CALM3, CAPZA1, CAPZA2, CARD16, CASP4, CCDC71L, CCL20, CCRL2, CD53, CD58, CD93, CDC26, CDC42, CDC42EP3, CDC42SE1, CEBPB, CHD1, CHIC2, CHMP2A, CHMP2B, CHSY1, CHURC1, CKLF, CLEC4E, CLIC1, CMTM6, CNN2, COXFA4L3, CPD, CREBRF, CREM, CSF3R, CSGALNACT2, CSNK1A1, CSNK1D, CSRNP1, CTBS, CWC25, CXCL1, CXCL16, CXCL2, CXCL8, CXCR4, CYB5R4, CYRIB, CYSTM1, DAZAP2, DDIT3, DDX17, DDX27, DENND3, DENND5A, DGUOK, DMXL2, DNMBP, DNTTIP2, DOCK4, DOCK8, DPH3, DSE, DUSP1, DYNLT1, DYNLT3, ELF1, ELF2, ELL2, EMD, ERBIN, ERGIC1, ERO1A, ETF1, ETS2, EVI2A, EVI2B, FAM107B, FAM53C, FCER1G, FGD4, FGR, FMNL1, FNDC3A, FNDC3B, FNIP1, FOSL2, FOXO3, FPR1, FPR2, FRMD4B, FTH1, FYB1, G0S2, GABARAP, GABARAPL1, GBP2, GHITM, GK, GMFG, GNA13, GNAI3, GNG10, GNS, GPAT3, GPBP1, GPR65, GTPBP1, GUK1, H3-3A, H3-3B, HCLS1, HECA, HES4, HIVEP2, HLA-B, HLA-C, HLA-E, HPCAL1, ICAM1, ICAM3, IER3, IFITM2, IFITM3, IFNGR1, IFNGR2, IGF2R, IL1R2, IL2RG, IL4R, IL6R, IRAK2, IRAK3, IRF1, IRF2BP2, IRS2, ISG20, ITM2B, ITPRIP, IVNS1ABP, JDP2, JMJD1C, JOSD1, KATNBL1, KCTD20, KRAS, LAMP2, LAPTM5, LCP1, LCP2, LEPROTL1, LILRB3, LITAF, LPCAT1, LRP10, LY96, LYN, MAP1LC3B, MAP2K1, MAP2K3, MAP3K2, MAP3K8, MAP4K4, MAPRE1, MARCKS, MBOAT7, MCL1, MCOLN1, MECP2, MID1IP1, MIER1, MLF2, MRPL33, MXD1, MYD88, MYH9, MYL12A, MYL12B, MYL6, N4BP1, NABP1, NAMPT, NCF2, NDEL1, NFE2L2, NFIL3, NFKB2, NFKBIA, NFKBIZ, NOP10, NR4A3, NUMB, NUP58, NUP98, OSER1, OSM, OSTF1, OXSR1, PACSIN2, PAIP2, PAK1, PCBP1, PDCD4, PDLIM7, PHACTR1, PHC2, PHF20, PHF20L1, PIAS1, PIK3R5, PILRA, PITPNA, PJA2, PLAUR, PLEK, PLEKHO2, PLSCR1, PLXNC1, PNPLA8, PNRC1, POMP, PPIF, PPP1CB, PPP2R2A, PPP2R5C, PPP4C, PPP4R2, PREX1, PRKAR1A, PRKDC, PRR13, PSEN1, PTEN, PTGS2, PTK2B, PTP4A2, PTPN12, PTPRE, PURB, QKI, QSOX1, RAB1A, RAB21, RAB31, RAB5A, RAB5IF, RAB7A, RAB8B, RABGEF1, RAC2, RALGAPA1, RANBP2, RAP1A, RARA, RASSF2, RASSF3, RASSF5, RBM23, RGS2, RILPL2, RIT1, RNASEK, RNF13, RNF149, RNF19B, RTF2, RTN3, RXRA, RYBP, S100A11, S100A8, S100A9, S100P, SAMD4B, SAMSN1, SAT1, SDCBP, SDF2, SEC14L1, SEC22B, SEC24A, SEC62, SELENOK, SELL, SERINC1, SERINC3, SERP1, SERPINA1, SERPINB1, SFT2D1, SHOC2, SKAP2, SKIL, SLA, SLC11A1, SLC15A3, SLC16A3, SLC25A37, SLC2A3, SLC66A2, SLC6A6, SMAP2, SMCHD1, SNN, SNX10, SOD2, SORL1, SP3, SQSTM1, SRA1, SRGN, SSH2, STAT3, STK17A, STK17B, STK38L, STK40, STX3, SUSD6, SYAP1, TAB2, TAF7, TAGAP, TALDO1, TANK, TAX1BP1, TBK1, TES, TET2, TFDP1, TGIF1, THBD, THEMIS2, TLE3, TM9SF3, TMA7, TMBIM4, TMCC3, TMEM167B, TNFAIP3, TNFAIP6, TNFRSF1A, TNFRSF1B, TNIP1, TOM1, TOR1AIP2, TOX4, TPD52L2, TPM4, TREM1, TSC22D3, TUT7, TXNRD1, UBAP1, UBE2B, UBE2D1, UBE2H, UBE2R2, UQCRH, USP15, USP36, VAMP2, VAPA, VKORC1, VOPP1, VPS26A, VPS37B, VSIR, WAC, WDR1, WIPF1, WIPF2, YPEL5, YTHDC1, YTHDF3, ZC3H12A, ZFP36L1, ZNF267, ZSWIM6

Column: 12276_2025_1573_MOESM2_ESM.xls-Supplementary_Table_11-Unnamed_1
Genes (19): BCL2A1, CCL3L1, CCL4L2, CSF3R, CXCL8, FCGR3B, FPR1, G0S2, IFITM2, IL1B, IL1RN, NAMPT, PI3, PLEK, S100A8, S100A9, SLC25A37, SOD2, TREM1

Column: 12276_2025_1573_MOESM2_ESM.xls-Supplementary_Table_11-Unnamed_2
Genes (77): ACTB, ACTR3, AIF1, ARHGDIB, ARPC3, ARPC5, ATP5MJ, BCL2A1, BLOC1S1, BRI3, CAPZA1, CD44, CLIC1, COPE, CORO1A, COXFA4L3, CXCL8, DDX5, EFHD2, EIF1, EIF4G2, ELOB, FKBP1A, FTH1, G0S2, GCA, GNAI2, H2AZ1, H3-3B, HBA2, HBB, IFITM2, IL1B, LAMTOR4, LAPTM5, LCP1, LRRFIP1, MCL1, MNDA, MORF4L1, MYL12B, NAMPT, NDUFA1, NOP10, PCBP1, PLAUR, PLSCR1, POMP, PSMB3, PSMB9, PTPRC, RHOA, RNASET2, S100A11, S100A6, S100A8, S100A9, SAT1, SDCBP, SERPINB1, SOD2, SON, SPI1, SRGN, SRSF3, TAGLN2, TALDO1, TIMP1, TMA7, TMBIM6, TPM4, TRIR, TSPO, UBE2D3, UBL5, VMP1, ZFP36L1

Column: 12276_2025_1573_MOESM2_ESM.xls-Supplementary_Table_12-Unnamed_6
Genes (1027): A2M, ABCA1, ABCA6, ABI3BP, ABL2, ACTA2, ACTB, ACTG1, ADAMTS1, ADAMTS2, ADAMTS4, ADAMTS9, ADAMTSL2, ADCY3, ADD3, ADIRF, AEBP1, AFAP1, AGPAT2, AGTRAP, AHR, AK1, AKAP13, AKR1A1, ALDH1A1, ALDH2, ANAPC16, ANGPTL2, ANK3, ANKH, ANKRD28, ANTXR1, ANTXR2, ANXA1, ANXA2, ANXA4, ANXA5, AOC3, AP1S2, AP2S1, APH1A, APLP2, APOE, APOL1, APOLD1, ARF4, ARHGAP21, ARHGAP29, ARHGEF17, ARHGEF26, ARHGEF7, ARL1, ARL4C, ARL6IP5, ARPC1B, ART4, ASPH, ASPN, ATOX1, ATP1A2, ATP1B3, ATP2A2, ATP2B4, ATP5F1B, ATP5MC2, ATP5PO, ATP6V0E1, ATP6V1G1, ATRAID, ATXN1, AUTS2, B4GALT1, BACC1, BACE1, BACE2, BASP1, BAX, BCAM, BEX3, BGN, BHLHE40, BICC1, BMPR2, BNIP3L, BRI3, BSCL2, BSG, BST2, BTF3, BTG1, BTG2, C11orf96, C12orf57, C1QTNF1, C1R, C1S, C2, C3, C7, CAB39L, CACNA1C, CADM1, CADM3, CALCRL, CALD1, CALM1, CALM2, CALR, CALU, CAMK2N1, CANX, CAPZB, CARD16, CARHSP1, CASP4, CAST, CAV1, CAV2, CCDC102B, CCDC107, CCDC146, CCDC3, CCDC68, CCDC80, CCL2, CCN1, CCN2, CCNI, CCPG1, CD276, CD302, CD47, CD63, CD81, CD9, CD99, CDC42EP3, CDC42EP4, CDC42EP5, CDH11, CDH19, CDH2, CDK14, CDK2AP1, CDK4, CDKN1A, CEP170, CERCAM, CFB, CFH, CFI, CFLAR, CHCHD10, CHCHD2, CHIC2, CHID1, CHL1, CHPF, CIRBP, CISD1, CKAP4, CKB, CLEC11A, CLEC2B, CLMN, CLU, CMTM3, CNBP, CNN1, CNN2, CNPY2, COL10A1, COL12A1, COL15A1, COL16A1, COL18A1, COL1A1, COL1A2, COL28A1, COL3A1, COL4A1, COL4A2, COL5A1, COL5A2, COL6A1, COL6A2, COL6A3, COL8A1, COLEC11, COPRS, COPZ2, COX4I2, COX5B, COX6A1, COX6C, COX7A2, COX7B, COX8A, COXFA4, COXFA4L2, CPE, CPED1, CPQ, CRIP1, CRIP2, CRYAB, CRYBG3, CSGALNACT2, CSPG4, CSRP1, CSRP2, CST3, CSTB, CTDSPL, CTHRC1, CTSA, CTSB, CTSC, CTSD, CTSF, CTSK, CTSL, CTSO, CTSZ, CXCL12, CYB5A, CYBA, CYBRD1, CYCS, CYGB, CYP1B1, CYSTM1, DAAM1, DAB2, DAD1, DBNDD2, DCBLD1, DCBLD2, DCN, DDOST, DDX3X, DDX5, DENR, DEPP1, DESI2, DGKH, DHRS7, DKK3, DNAJC1, DNASE2, DPP7, DPT, DPYSL3, DSE, DSTN, DYNLT3, EBF1, ECM1, EDIL3, EDNRA, EDNRB, EEA1, EEF1B2, EEF1D, EFEMP1, EFEMP2, EFHD1, EGFL8, EHD2, EIF1, EIF1AX, EIF3K, EIF4A1, EIF4A2, ELK3, ELN, EMC10, EMD, EMILIN1, EMP1, EMP3, ENC1, ENG, ENPEP, EPAS1, EPB41L2, EPHA3, EPS8, ERLEC1, ERRFI1, ESAM, ETHE1, ETV1, EVA1B, EXT1, EZR, F2R, F3, FABP4, FAM114A1, FAM13A, FAM3C, FAM89B, FAP, FAU, FBLN1, FBLN2, FBLN5, FBN1, FCGRT, FGF7, FGFR1, FGL2, FHL2, FIBIN, FILIP1, FKBP10, FKBP11, FKBP14, FKBP5, FKBP7, FKBP9, FLNA, FMOD, FN1, FNDC1, FNDC3B, FOXC1, FOXO1, FRMD6, FRZB, FSTL1, FTH1, FTL, FXYD1, FXYD5, FZD1, G0S2, GAA, GADD45A, GADD45B, GALNT1, GAPDH, GAS6, GAS7, GDI2, GEM, GFRA3, GGCT, GGT5, GJA4, GJC1, GLG1, GLIPR1, GLT8D1, GLT8D2, GMFG, GNAS, GNG12, GOLGA2, GOLIM4, GOLM1, GOLM2, GPC3, GPM6B, GPNMB, GPR155, GPR20, GPRC5C, GPX3, GPX4, GPX7, GPX8, GRN, GSN, GSTO1, GUCY1B1, GYPC, H1-0, H1-10, H3-3A, H3-3B, HACD3, HAND2, HDLBP, HEBP1, HEG1, HERPUD1, HES4, HEXA, HEXB, HEYL, HGF, HIGD1B, HINT1, HIPK2, HLA-A, HM13, HMCN1, HMGB1, HMGB2, HMGN2, HNMT, HNRNPA1, HOMER3, HOPX, HSD11B1, HSP90B1, HSPA12A, HSPA5, HSPB1, HSPG2, HTRA1, HTRA3, ICAM1, ID4, IER5, IFI16, IFI27, IFI27L2, IFI6, IFNGR1, IFNGR2, IGFBP2, IGFBP3, IGFBP5, IGFBP6, IGFBP7, IKBIP, IL13RA1, IL1R1, IL32, IL34, IL6ST, INHBA, INMT, IP6K2, IRAG1, IRS2, ISLR, ISOC2, ISYNA1, ITGA2, ITGA7, ITGB1, ITGB5, ITGB8, ITGBL1, ITM2B, ITPR2, ITPRIPL2, JADE1, JAG1, JDP2, JUNB, JUND, KCNMB4, KCTD12, KDELR1, KDELR2, KDELR3, KDM5B, KDSR, KIAA1217, KLF3, KLF6, KLF9, KLHL23, KRT18, KRT8, KRTCAP2, L1CAM, LACTB, LAMA2, LAMA4, LAMB1, LAMP1, LAMP2, LAP3, LAPTM4A, LAYN, LEPROTL1, LGALS1, LGALS3, LGALS3BP, LGI4, LIMA1, LMAN1, LMCD1, LMO4, LMO7, LMOD1, LOX, LOXL1, LOXL2, LPP, LRP1, LRP10, LRPAP1, LRRC17, LRRC32, LTBP1, LTBP2, LTBP3, LTBP4, LUM, LUZP1, LXN, LY6E, LY96, MAGED1, MAL, MAN1A1, MAP1B, MAP3K20, MAP3K7CL, MAP4K4, MAPRE2, MARCKS, MATN2, MCAM, MCL1, MDFIC, MDK, MEF2C, MEF2D, MESD, MFAP2, MFAP4, MFGE8, MGP, MGST3, MIA, MICALL2, MICU1, MIS18BP1, MMP11, MMP14, MMP2, MMP23B, MOXD1, MPZ, MPZL1, MRAS, MRC2, MT-ATP6, MT-CO1, MT-CO2, MT-CO3, MT-CYB, MT-ND1, MT-ND4, MT1X, MT2A, MTHFD2, MUSTN1, MXRA5, MXRA7, MXRA8, MYDGF, MYH10, MYH11, MYL12A, MYL12B, MYL6, MYL9, MYLK, MYO10, MYO1D, MYOF, MYOT, MZT2A, NACA, NAP1L1, NAV1, NBL1, NCAM1, NCOA7, NDRG1, NDRG2, NDUFB10, NDUFB8, NDUFS2, NEO1, NET1, NEURL1B, NFASC, NFE2L2, NFKBIA, NIBAN1, NIBAN2, NICOL1, NLGN4X, NNMT, NOL3, NOTCH3, NPC2, NPDC1, NR2F1, NR2F2, NR4A1, NRARP, NREP, NRGN, NRIP1, NRP2, NRXN1, NRXN3, NT5DC2, NTM, NTRK2, NTRK3, NUCB1, NUCB2, NUDT4, NUPR1, OAZ2, ODC1, ODF2L, OGFRL1, OGN, OLFML1, OLFML3, OS9, OSBPL8, OST4, OSTC, P3H1, P3H3, P3H4, P4HA1, P4HA2, P4HB, PACS1, PACSIN2, PALLD, PAM, PAPSS2, PARVA, PCOLCE, PDE3A, PDGFC, PDGFRA, PDGFRB, PDIA3, PDIA4, PDIA6, PDK4, PDLIM2, PDLIM3, PDLIM4, PEBP1, PFN1, PGF, PGLS, PGM3, PGRMC2, PHLDA2, PHLDA3, PHLDB1, PIEZO2, PIK3R1, PIM3, PKD2, PKM, PLA2G5, PLAAT4, PLAGL1, PLAT, PLAUR, PLBD1, PLCE1, PLD3, PLEC, PLEKHA5, PLIN2, PLIN3, PLN, PLOD2, PLP1, PLPP3, PLSCR1, PLSCR4, PLTP, PLXDC2, PMAIP1, PMP22, PNRC1, PODN, POGLUT3, POLR2L, POSTN, PPFIBP1, PPIA, PPIB, PPIC, PPP1CB, PPP1R12A, PPP1R12B, PPP1R14A, PPP3CA, PRCP, PRDX4, PRDX5, PRELP, PRIMA1, PRNP, PROS1, PRRX1, PRSS23, PSAP, PSD3, PSMB9, PSMC5, PSME2, PTEN, PTGDS, PTGIS, PTK2, PTMA, PTN, PTP4A2, PTP4A3, PTTG1IP, PXDC1, PXDN, PYCARD, QKI, QSOX1, RAB31, RAB32, RAI14, RAMP1, RAP2A, RARB, RARRES1, RARRES2, RASD1, RASGEF1B, RASSF4, RASSF8, RBM43, RBP1, RCAN2, RCN1, RCN3, RERGL, REX1BD, REXO2, RFTN1, RGCC, RGS2, RGS3, RGS5, RHOB, RHOBTB3, RIN2, RNASE4, RNF145, RNF152, RNF213, RNF217, ROCK1, RORA, RPL10A, RPL12, RPL13, RPL15, RPL18, RPL19, RPL21, RPL22L1, RPL23A, RPL28, RPL3, RPL36, RPL36A, RPL37, RPL39, RPL7, RPL8, RPL9, RPN1, RPS12, RPS15A, RPS16, RPS26, RPS27A, RPS27L, RPS28, RPS4X, RPS4Y1, RPS5, RPS6, RPS7, RRAD, RRBP1, RTN4, RUNX1, S100A10, S100A11, S100A13, S100A16, S100A6, S100B, S1PR3, SAMD11, SAMHD1, SAT1, SBDS, SCARB2, SCG5, SCN7A, SCPEP1, SDF4, SEC11A, SEC31A, SEC61A1, SEC61B, SEC62, SELENOK, SELENOP, SELENOS, SELENOW, SEMA3B, SEMA3C, SEPTIN11, SEPTIN4, SERF2, SERP1, SERPINE1, SERPINE2, SERPINF1, SERPING1, SERPINH1, SERPINI1, SERTAD1, SESN3, SFRP4, SGCD, SGCE, SGIP1, SGK1, SH3BGRL, SH3BGRL3, SH3D19, SHC4, SHISA5, SIL1, SIPA1L1, SKIL, SKP1, SLC25A3, SLC25A4, SLC25A5, SLC25A6, SLC38A2, SLC39A7, SLC44A1, SLC46A3, SLC6A6, SLC7A2, SLIT2, SLIT3, SLMAP, SMAD7, SMOC2, SNAI2, SNX9, SOD2, SOD3, SORT1, SOX2, SOX4, SPARC, SPARCL1, SPATS2L, SPCS3, SPHK1, SPINT2, SPON2, SPRY1, SPSB1, SPTBN1, SQSTM1, SRPX, SRPX2, SRSF3, SSPN, SSR2, SSR3, SSR4, ST3GAL4, STAT1, STAT2, STK17B, STMP1, STX7, SULF1, SULF2, SURF4, SVIL, SYNE2, SYNM, TACC1, TAGLN, TAGLN2, TAMALIN, TAPBP, TAX1BP1, TAX1BP3, TBC1D1, TBX2, TCEAL4, TCEAL8, TCF4, TCIM, TENT5A, TEX264, TFPI, TGFBI, TGFBR2, TGM2, THBS2, THY1, TIMP1, TIMP2, TIMP4, TINAGL1, TJP1, TLE1, TLN1, TM9SF3, TMBIM1, TMBIM4, TMED10, TMED2, TMED3, TMED9, TMEM119, TMEM167A, TMEM176A, TMEM176B, TMEM204, TMEM219, TMEM258, TMEM35B, TMEM38B, TMEM45A, TMEM59, TMEM98, TMOD2, TMSB10, TMT1A, TNFAIP3, TNFAIP6, TNFRSF12A, TNFRSF14, TNFSF10, TNFSF13B, TNS1, TNS3, TNXB, TOB1, TOB2, TPBG, TPM2, TPM3, TPM4, TPP1, TPPP3, TPST1, TRAM1, TRAM2, TRIO, TSC22D1, TSC22D3, TSHZ2, TSPAN4, TSPAN9, TTC3, TUBB, TUSC3, TWIST1, TXNDC5, TYMP, TYROBP, UACA, UAP1, UBA2, UBB, UBE2E2, UBE2L6, UFM1, UGP2, UNC5B, UQCRB, UQCRH, UTRN, VAMP2, VASP, VAT1, VCAM1, VCAN, VEGFA, VEGFB, VGLL4, VIM, VKORC1, VWA1, WFDC1, WLS, WWTR1, XAF1, XKR4, YBX3, YIF1A, YIPF3, YPEL3, ZBTB16, ZC2HC1A, ZCCHC24, ZFHX3, ZFP36L2, ZMAT3, ZNF106, ZNF704

Column: 12276_2025_1573_MOESM2_ESM.xls-Supplementary_Table_13-Supplementary_Table_13_The_previous_fibroblast_categorizations
Genes (84): ABL2, ADAMTS1, ADH1B, ANXA1, APOE, ARC, BDKRB1, C3, CCDC80, CCL2, CCN5, CEBPB, CEBPD, CFD, CILP, CLU, CPE, CXCL1, CXCL12, CXCL14, CXCL2, CXCL8, DPT, DUSP1, EFEMP1, EMP1, FBLN1, FBLN2, FBLN5, FBN1, FGF7, FOSB, FSTL1, GFPT2, GPRC5A, GPX3, GSN, HAS1, HAS2, IGF1, IGFBP6, IL6, ITM2A, JUND, KDM6B, KLF4, LMNA, MCL1, MEDAG, MFAP5, MGST1, MT1A, MT1E, MT1X, MT2A, MYC, NAMPT, NFKBIA, NNMT, NR4A1, NR4A3, OGN, PI16, PIM1, PLA2G2A, PLAC9, PNRC1, PTGDS, PTX3, RASD1, RGCC, S100A10, S100A4, SGK1, SOCS3, SOD2, SRPX, THBS1, TNFAIP6, TNXB, TPPP3, UAP1, UGDH, ZFP36

Column: 12276_2025_1573_MOESM2_ESM.xls-Supplementary_Table_13-Unnamed_1
Genes (16): ACTA2, BGN, CALD1, COL10A1, CST1, CTHRC1, GRP, HOPX, IGFBP7, INHBA, MMP11, MYL9, POSTN, TAGLN, TPM1, TPM2

Column: 12276_2025_1573_MOESM2_ESM.xls-Supplementary_Table_13-Unnamed_2
Genes (39): ADAM12, ASPN, CCDC80, CILP, CILP2, CNN1, COL10A1, COL11A1, COL14A1, COL3A1, COL6A3, COL8A1, COMP, CPXM1, CREB3L1, ELN, FBN1, FIBIN, FNDC1, GRP, GXYLT2, ISLR, ITGBL1, LOXL1, LRRC15, LRRC17, MATN3, MMP23B, NBL1, OLFML2B, P3H1, P3H4, P4HA3, PLPP4, SEPTIN11, SFRP2, SPON1, SULF1, THY1

Column: 12276_2025_1573_MOESM2_ESM.xls-Supplementary_Table_13-Unnamed_3
Genes (26): ADH1B, C16orf89, C7, CCL2, CCN5, CHRDL1, CXCL12, CXCL3, CYGB, DCN, FBLN5, FGF7, FXYD1, GDF10, HSPB6, IL6, OGN, PAMR1, PI16, PLA2G2A, PLAC9, PTX3, RSPO3, SLIT3, TNXB, ZBTB16

Column: 12276_2025_1573_MOESM2_ESM.xls-Supplementary_Table_13-Unnamed_4
Genes (32): C7, CAPN6, CCL2, CCL8, CEBPA, COLEC12, CXCL12, CYGB, DLK1, F10, FBLN5, FMO2, FXYD1, GADD45G, GMFG, IL6, ITM2A, KDM6B, LAMC3, LSP1, NR2F1, PDGFD, PID1, PLPP3, PTGS2, SCARA5, SNAI1, TAC1, TNFRSF10D, VCAM1, VEGFD, ZBTB16

Column: 12276_2025_1573_MOESM2_ESM.xls-Supplementary_Table_13-Unnamed_5
Genes (28): CILP, COL10A1, COL3A1, COL6A3, COMP, CST1, CST2, EDNRA, ELN, GGT5, HES4, HTRA3, ID4, INAFM1, LAMP5, LOXL1, LRRC17, NKD2, OLFM2, OLFML2B, SEPTIN11, TGFB1, TGFB3, THBS4, THY1, TMEM204, TNFAIP6, TNN

Column: 12276_2025_1573_MOESM2_ESM.xls-Supplementary_Table_13-Unnamed_6
Genes (34): ASPN, CCDC80, CCN5, CILP, CILP2, COL11A1, COL14A1, COL3A1, COL8A1, COMP, CPXM2, DCN, DPT, ELN, FBLN2, FIBIN, GAS1, GRP, ID4, IGF1, IGF2, ITGBL1, KERA, MMP23B, NEXN, OGN, OMD, PDGFRL, PTGER3, RARRES2, SFRP2, SFRP4, SMOC2, TMEM119

Column: 12276_2025_1573_MOESM2_ESM.xls-Supplementary_Table_13-Unnamed_12
Genes (18): ADAMTS4, AGT, APOE, ARHGDIB, CCL19, CCL21, COLEC11, COXFA4L2, CPE, GEM, GJA4, GPX3, IL6, ISYNA1, LHFPL6, MT1A, PDK4, RGS5

Column: 12276_2025_1573_MOESM2_ESM.xls-Supplementary_Table_13-Unnamed_13
Genes (20): APOD, CCL11, CCN2, COL1A1, COL1A2, COL3A1, COL5A1, COL6A3, CTHRC1, CYP1B1, FN1, INHBA, ISLR, LUM, MMP14, POSTN, PTGDS, SERPINF1, SFRP2, SPON2

Column: 12276_2025_1573_MOESM2_ESM.xls-Supplementary_Table_13-Unnamed_14
Genes (44): ANXA1, ANXA2, BDKRB1, C19orf33, C3, CALB2, CCDC80, CFB, CRABP2, CXCL1, CXCL6, EFEMP1, EGFL6, EMP3, EZR, HMOX1, HP, HSPA6, IFI27, IGFBP6, ITLN1, KRT18, KRT19, KRT8, LOX, MT1E, MT1G, MT1X, MXRA5, PDPN, PLA2G2A, PRG4, PRSS23, PTGIS, S100A10, S100A16, S100A6, SAA1, SAA2, SERPINE2, SH3BGRL3, SLC12A8, SLPI, TM4SF1

Column: 12276_2025_1573_MOESM2_ESM.xls-Supplementary_Table_13-Unnamed_15
Genes (1186): A2M, AAMP, ABCA5, ABCF1, ABI2, ABL1, ABL2, ACADVL, ACBD3, ACP1, ACSL3, ACSL4, ACTN1, ACTR2, ADAM17, ADAR, ADD3, ADM, ADORA2A, ADRM1, AEBP1, AFF4, AGO2, AGO3, AHI1, AHR, AIDA, AK2, AKAP12, AKIRIN1, AKIRIN2, AKR1C1, ALDH1A3, ALDH2, ALG2, AMD1, AMPD3, ANKRD12, ANKRD28, ANP32E, ANXA1, ANXA2, ANXA5, ANXA7, AP2S1, APLP2, APOD, APOE, APRT, ARF1, ARF4, ARF6, ARFGAP3, ARHGAP5, ARHGDIA, ARID4B, ARL1, ARL13B, ARL5A, ARL6IP1, ARL8B, ARLN, ARMC10, ARMCX1, ARMCX3, ARPC1B, ARPC2, ARPC3, ARPC5, ARPP19, ARRDC3, ARSG, ASH1L, ATG101, ATP13A3, ATP2A2, ATP2B1, ATP5F1C, ATP5MC3, ATP5MF, ATP6AP2, ATP6V0B, ATP6V0C, ATP6V0D1, ATP6V0E1, ATP6V1D, ATP6V1E1, ATP6V1F, ATP6V1G1, ATRX, ATXN1, ATXN2, AUP1, AZIN1, B2M, B4GALT1, B4GALT3, B4GALT5, BACH1, BASP1, BCAP29, BCAP31, BDKRB2, BEX3, BEX4, BID, BIRC2, BIRC3, BLVRB, BMERB1, BNIP2, BNIP3, BNIP3L, BORCS7, BPNT2, BRI3, BRK1, BSDC1, BSG, BST2, BTF3L4, BTG3, BUB3, BUD23, BZW1, C11orf58, C19orf53, C1QBP, C1R, C1S, C5orf24, C6orf62, C7, CALR, CALU, CAMTA1, CANX, CAPN2, CAPZA1, CAPZB, CAST, CAV1, CAV2, CAVIN1, CBX3, CCDC47, CCDC80, CCL2, CCN1, CCND2, CCNI, CCSER2, CCT5, CCT7, CCT8, CD164, CD276, CD302, CD40, CD55, CD63, CD68, CD82, CDC42, CDC42EP5, CDC50A, CDH11, CDK4, CEBPB, CELF1, CES1, CFD, CFH, CFL1, CFLAR, CHCHD2, CHD2, CHD4, CHIC2, CHMP2B, CHMP4B, CHMP5, CHPT1, CHTOP, CIAO2B, CIB1, CKAP4, CKS1B, CLCF1, CLDND1, CLEC11A, CLIC1, CLIC4, CLMP, CLN8, CLTA, CLTB, CMAS, CMC2, CMTM6, CNIH1, CNIH4, CNN3, CNOT2, CNPY2, COL18A1, COL6A1, COL6A2, COL6A3, COPA, COPB1, COPB2, COPE, COPRS, COPS8, COPS9, COPZ1, COQ10B, COX5A, CPED1, CPNE1, CRABP2, CREB3, CREB5, CREG1, CRIM1, CSF1, CSF3, CSGALNACT2, CSNK1E, CSNK2B, CST3, CSTB, CTNNAL1, CTSB, CTSF, CTSK, CTSL, CTTN, CUTA, CXCL1, CXCL2, CXCL8, CYBA, CYBRD1, CYGB, CYLD, CYP1B1, DAB2, DAD1, DAZAP2, DBI, DCAF13, DCN, DCP1A, DDR2, DDX17, DDX18, DDX24, DEGS1, DEK, DERL1, DERL2, DEXI, DGUOK, DHRS7, DHRSX, DHX36, DIMT1, DKK1, DKK3, DLGAP4, DNAJA2, DNAJB11, DNAJB14, DNAJB9, DNAJC1, DNAJC3, DNAJC8, DPH3, DPM1, DPP7, DRAM1, DRAP1, DSE, DUSP5, DUT, DYNC1H1, DYNLL1, DYNLRB1, DYNLT1, DYNLT3, ECM1, EEA1, EFEMP1, EFHD2, EGFR, EGLN2, EGR1, EID1, EIF2S2, EIF3I, EIF4E, EIF4H, EIF5, EIF5A, ELAVL1, ELF1, ELP2, EMC3, EMC6, EMC7, EMG1, EMP1, EMP3, ENO1, EPHX1, ERCC1, ERGIC2, ERH, ERLEC1, ERN1, ERP44, ERVK3-1, ETFA, ETNK1, EWSR1, FAAP20, FABP5, FAM107B, FAM110B, FAM114A1, FAM174C, FAM3C, FAS, FBLN1, FBLN2, FBLN5, FBXO21, FCGRT, FDX1, FGF2, FGF7, FGFR1, FGFR1OP2, FHL2, FKBP10, FKBP11, FMNL2, FN1, FNBP4, FNDC3A, FNDC3B, FOSB, FOSL1, FOXF1, FOXO3, FRMD6, FST, FSTL1, FTH1, FTL, FUBP1, FUNDC2, FXYD6, FYN, FYRD1, FZD10, G0S2, G3BP1, G3BP2, GABARAP, GABARAPL2, GADD45GIP1, GBE1, GCC2, GCLM, GEM, GFPT1, GFPT2, GGT5, GINM1, GJA1, GLA, GLIPR1, GLIS3, GLRX, GLRX3, GNAS, GNB1, GNG10, GNG11, GNG12, GNG5, GNL1, GNL3, GOLGA4, GOLGA7, GOLT1B, GORASP2, GPATCH2L, GPM6B, GPNMB, GPX4, GRB2, GRINA, GRPEL1, GSPT1, GSTM3, GSTO1, GTF2A2, GTF2E2, GTPBP6, GULP1, GYPC, H1-10, H2AZ1, H3-3A, HBP1, HDAC2, HDGF, HDGFL3, HDLBP, HEBP1, HERC4, HEXB, HGF, HIF1A, HINT1, HIVEP2, HLA-A, HLA-B, HLA-C, HM13, HMGA1, HMGB1, HMGN1, HMGN4, HMGXB4, HNRNPA0, HNRNPA2B1, HNRNPA3, HNRNPAB, HNRNPC, HNRNPH2, HNRNPH3, HNRNPK, HNRNPR, HP1BP3, HPRT1, HSBP1, HSD11B1, HSD17B12, HSP90B1, HSPA13, HSPA9, HSPH1, HTATIP2, IARS1, ICAM1, IDS, IER2, IER3, IER3IP1, IER5, IFNGR1, IFRD2, IFT57, IGF1, IGFBP2, IGFBP5, IGFBP7, IL15RA, IL1R1, IL32, IL33, IL6, IL6ST, ILF2, IMP3, INHBA, INSIG1, IPO5, IRF1, IRS2, ISCU, ISG20, ITGAV, ITM2B, ITSN2, JAK1, JTB, KCNK1, KDELR1, KDELR2, KDM5B, KDSR, KGD4, KHDRBS1, KHDRBS3, KLF3, KLHL36, KPNA6, KPNB1, KRTCAP2, LAMP1, LAMP2, LAMTOR5, LAPTM4A, LARP6, LATS2, LEPROT, LGALS1, LGALS3, LGALS3BP, LGMN, LHFPL2, LHFPL6, LIF, LIMS1, LIX1L, LMAN1, LMAN2, LMO4, LPAR1, LRP1, LRP10, LRPAP1, LRRC59, LRRFIP2, LSM12, LSM14A, LSM6, LSM7, LTAP1, LTBP1, LTBP4, LUC7L, LUM, LY6E, LYRM4, MACF1, MAFF, MAFG, MAGEH1, MAGOH, MAML2, MAN1A1, MANF, MAP1LC3B, MAP2K1, MAP4K5, MAPK6, MAPRE1, MARCKSL1, MATN2, MCFD2, MDM4, MEAF6, MED10, MED21, MED28, MED30, MED4, MEDAG, MESD, METAP2, METTL9, MFAP4, MGAT1, MGLL, MGP, MGST1, MIB1, MICOS10, MIF, MLEC, MLF2, MMADHC, MMP14, MMP2, MOB1A, MORF4L1, MORF4L2, MOSMO, MPC2, MPG, MPHOSPH8, MPLKIP, MPZL1, MRFAP1, MRPL14, MRPL41, MRPL42, MRPL51, MRPL52, MRPS18C, MRPS24, MRPS6, MRPS7, MSC, MSI2, MSN, MTCH1, MTDH, MTPN, MYADM, MYDGF, MYL12A, MYL12B, N4BP2L2, NAA20, NAA50, NANS, NAP1L1, NASP, NBDY, NBL1, NCK1, NCOA7, NDFIP1, NDUFA1, NDUFA13, NDUFA6, NDUFAB1, NDUFAF2, NDUFAF3, NDUFB8, NDUFC2, NDUFS6, NDUFV2, NECTIN2, NEDD8, NENF, NEU1, NFIC, NFKB1, NFKB2, NFKBIA, NFKBIB, NFKBIZ, NGRN, NHP2, NINJ1, NNMT, NOP10, NOTCH2, NOVA1, NPC1, NPC2, NPEPPS, NPM3, NQO2, NR1H2, NR2F1, NR4A2, NRBP1, NSRP1, NT5C3A, NUCB2, NUDC, NUDT21, NUP58, NUS1, NXT1, OAF, OAZ1, OGT, ORMDL1, OSBPL8, OSER1, OST4, OSTC, P4HA1, P4HB, PABPN1, PAFAH1B1, PAIP1, PAIP2, PAK2, PAM, PAMR1, PAPOLA, PAPPA, PBX1, PCMTD1, PCOLCE, PDCD5, PDCD6, PDGFRA, PDIA3, PDIA4, PDIA6, PDLIM4, PDPN, PDXK, PEA15, PEBP1, PELO, PERP, PFDN2, PFN1, PGAM1, PGK1, PGM2L1, PGM3, PGRMC1, PGRMC2, PHACTR2, PHF1, PHLDA2, PID1, PIH1D1, PIM3, PKIG, PKM, PLA2G4A, PLAT, PLAUR, PLD3, PLEKHA3, PLIN2, PLPP3, PLPP5, PLTP, PMP22, PNISR, PNO1, PNPLA8, PNRC2, POLR2B, POLR2F, POLR2K, PPIB, PPIG, PPIL4, PPM1G, PPP1CC, PPP1R14B, PPP1R2, PPP2CB, PPP2R1A, PPP3CC, PPP4C, PPP4R2, PRDM1, PRDX1, PRDX2, PRDX5, PRDX6, PRELID1, PRELP, PRKAR1A, PRMT1, PRNP, PRPF38B, PRR13, PRRC2C, PRRX1, PSAP, PSMA1, PSMA3, PSMA4, PSMA7, PSMB1, PSMB2, PSMB3, PSMB5, PSMB6, PSMB7, PSMD11, PSMD12, PSMD3, PSMD7, PSME2, PSMG2, PTGDS, PTGES, PTGES3, PTGR1, PTGS2, PTN, PTP4A2, PTPN12, PTPRG, PUF60, RAB10, RAB11A, RAB18, RAB1A, RAB21, RAB22A, RAB2A, RAB34, RAB5C, RAB5IF, RAB7A, RAB8B, RABGEF1, RAC1, RAD21, RAMP1, RAN, RANBP1, RAP1B, RARRES1, RARRES2, RASSF8, RB1CC1, RBBP4, RBBP6, RBBP7, RBM17, RBM25, RBM27, RBM8A, RBMS1, RBX1, RCN1, RCN2, RCN3, RDX, REEP5, RELA, RELB, RFK, RGCC, RGS10, RHEB, RHOBTB3, RHOG, RICTOR, RIT1, RNASE4, RNASEK, RND3, RNF11, RNF114, RNF115, RNF145, RNF146, RNF149, RNF181, RNF24, RNF41, RNMT, RO60, RORA, RORB, RPL7L1, RPN1, RPN2, RPP21, RRAGA, RRAS2, RRBP1, RSF1, RTF1, RTN4, RTRAF, RUNX1, RYBP, S100A10, S100A11, S100A13, S100A16, S100A6, S1PR3, SAMD4A, SAMD4B, SAR1A, SARAF, SARNP, SAT1, SAT2, SCAND1, SCARB2, SCPEP1, SDC2, SDC4, SDCBP, SDF2, SDF2L1, SDF4, SDHA, SEC11A, SEC13, SEC22B, SEC24D, SEC31A, SEC61A1, SEC61B, SEC61G, SEC62, SEC63, SELENOF, SELENOH, SELENOK, SELENOM, SELENOP, SELENOS, SEPTIN11, SEPTIN2, SERINC1, SERINC3, SERP1, SERPINA3, SERPINE1, SERPINE2, SERPINF1, SERPING1, SERPINH1, SETD5, SF3B1, SF3B2, SF3B6, SFRP1, SFRP2, SFRP4, SFT2D1, SH3BGRL3, SH3BP5, SH3GL1, SIVA1, SKIL, SKP1, SLBP, SLC1A5, SLC25A36, SLC25A37, SLC36A4, SLC39A1, SLC39A14, SLC39A6, SLC39A7, SLC3A2, SLC4A7, SLC71A1, SLIRP, SMC5, SMS, SNCA, SNRNP27, SNRNP70, SNRPA1, SNRPB, SNRPB2, SNRPD1, SNRPD3, SNRPE, SNRPG, SNRPN, SNU13, SNX3, SNX9, SOD2, SOD3, SON, SOX4, SPAG9, SPART, SPATS2L, SPCS1, SPCS2, SPCS3, SPG21, SPHK1, SPOCK1, SPOCK3, SPON2, SPPL2A, SPSB1, SPTBN1, SQLE, SQSTM1, SRGAP1, SRI, SRM, SRP14, SRP19, SRP54, SRP72, SRP9, SRPK1, SRPRA, SRPRB, SRPX, SRSF1, SRSF10, SRSF11, SRSF2, SRSF5, SRSF9, SS18L2, SSB, SSPN, SSR1, SSR2, SSR3, SSR4, STARD10, STIP1, STK24, STOML2, STRAP, STT3B, STUB1, STX4, SUB1, SUCLA2, SUMO1, SUMO2, SUMO3, SURF4, SYAP1, SYF2, SYNGR2, SYPL1, TAGLN2, TANK, TAOK1, TAP1, TAPBP, TAX1BP1, TBCA, TBX3, TCEA1, TCEAL9, TCF4, TEAD1, TERF2IP, TFG, TFPI, TFPI2, TGFB1, TGFBR3, TGIF1, THAP2, THBS2, TIAL1, TIMM10B, TIMM17A, TIMP1, TIMP2, TKT, TLE4, TM2D1, TM2D3, TM9SF1, TM9SF3, TMA7, TMBIM4, TMBIM6, TMED10, TMED2, TMED5, TMED7, TMED9, TMEM123, TMEM147, TMEM165, TMEM167A, TMEM183A, TMEM205, TMEM208, TMEM248, TMEM258, TMEM33, TMEM35B, TMEM38B, TMEM50A, TMEM59, TMF1, TMSB10, TNFAIP2, TNFAIP3, TNFAIP6, TNFAIP8, TNFRSF12A, TNIP1, TNRC6B, TOMM5, TOP1, TOR1AIP2, TP53RK, TPBG, TPI1, TPM3, TPST1, TRABD, TRAF4, TRAM1, TRAPPC3, TRAPPC4, TRAPPC5, TRIM56, TRIR, TRMT112, TSHZ2, TSPYL1, TSPYL2, TSSC4, TUBA1B, TUBA1C, TUBB, TUBB4B, TUBB6, TUFM, TWIST2, TWSG1, TXN, TXNDC12, TXNL1, TXNRD1, TYMP, U2SURP, UAP1, UBB, UBE2A, UBE2B, UBE2D1, UBE2D2, UBE2E1, UBE2I, UBE2K, UBE2L3, UBE2N, UBE2S, UBE2V1, UBE2Z, UBE3A, UBL5, UBXN4, UFM1, UGCG, UGDH, UNC50, UQCRFS1, VBP1, VCAN, VCP, VEGFA, VMA21, VPS26A, WAC, WASF2, WBP2, WBP4, WDR26, WDR43, WDR45, WDR83OS, WIPI1, WIPI2, WTAP, WWTR1, XBP1, XRCC5, XRCC6, XRN2, YIF1A, YIPF4, YIPF6, YME1L1, YPEL5, YWHAB, YWHAE, YWHAQ, YY1, ZBTB20, ZBTB21, ZBTB7A, ZC3H12A, ZDHHC9, ZFAND6, ZFP36L1, ZFP91, ZFR, ZMAT2, ZNF106, ZNF207, ZNF638, ZNF706, ZNF791, ZPR1, ZRANB2

Column: 12276_2025_1573_MOESM2_ESM.xls-Supplementary_Table_13-Unnamed_16
Genes (442): A2M, ABCA5, ADAM17, ADM, ADRM1, AGO3, AHCYL1, AK2, AKIRIN2, AKR1C1, AKR1C2, ALDH1A3, ALG2, AMD1, ANG, ANKHD1, ANXA2, ANXA5, APLP2, APP, ARGLU1, ARL5B, ARL6IP1, ARL8B, ATP1A1, ATP1B1, ATP1B3, ATP5MC1, ATP6V0A1, ATP6V0C, ATP6V0E1, ATXN1, B4GALT3, BAG3, BLVRA, BLVRB, BMERB1, BORCS7, BTG3, C11orf96, C1R, C1S, C7, CALR, CALU, CAST, CCDC80, CCK, CCSER2, CD24, CD47, CD55, CD82, CD9, CDC42EP3, CEBPB, CES1, CFD, CFLAR, CHD2, CHMP4B, CHORDC1, CLCF1, CLDN11, CLDND1, CLINT1, CLMP, CLU, CMSS1, CNN3, COL14A1, CORO1C, CPNE1, CREB5, CREG1, CRELD2, CRY1, CRYAB, CSF3, CSNK1D, CSRP2, CST3, CSTB, CTH, CTNNAL1, CTSF, CXCL12, CYSTM1, DCN, DDIT3, DDX3Y, DDX5, DERL2, DKK3, DNAJB11, DNAJB6, DNAJB9, DNAJC1, DNAJC3, DPT, DRAM1, DUSP1, DYNLT3, ECHDC2, ECM1, EFEMP1, EGR1, EID3, EIF1, EIF1AX, EIF1B, EIF4A3, ELF1, EMP1, EMP2, EMP3, ERN1, ERRFI1, ESYT2, ETF1, ETNK1, EZR, FAM241A, FAM3C, FAS, FBLN1, FBLN2, FBXO21, FCGRT, FDX1, FGF2, FGF7, FGFR1, FMNL2, FMOD, FNDC3B, FNIP2, FOSB, FOSL1, FTL, FUNDC2, FXYD5, FXYD6, GABARAPL1, GCH1, GCLM, GFPT2, GJA1, GLA, GNG5, GOLT1B, GPBP1, GPM6B, GPR161, GPRC5A, GPX3, GSN, GULP1, HEBP1, HERPUD1, HLA-A, HLA-E, HMGA1, HMGB2, HMOX1, HNRNPA0, HNRNPC, HSD11B1, HSP90B1, HSPA5, ID2, IER2, IFNGR2, IFRD1, IGF1, IGFBP6, IL15RA, IL33, IL6, INPP1, INSIG1, ISG20, ITM2A, ITM2B, ITSN2, IVNS1ABP, JAK1, KCMF1, KCNK1, KDELR2, KDM5B, KDM6B, KLF10, KLF3, KLF4, KLHL24, KRAS, KRT17, KRT7, LAMTOR5, LAPTM4A, LARP1B, LATS2, LGALS3, LGALS3BP, LHFPL2, LIF, LIMS1, LPAR1, LRP1, LRRFIP2, LTBP4, LUC7L3, LUM, MANF, MAP1LC3B, MAP3K13, MAP4K5, MARCKS, MARCKSL1, MATN2, MDK, MEDAG, MEIS2, MESD, MFAP4, MGP, MGST1, MMADHC, MMP2, MORF4L2, MPZL1, MRPL50, MSI2, MYDGF, N4BP2L2, NANS, NASP, NDFIP1, NDRG1, NEU1, NFIB, NKTR, NOVA1, NPC2, NQO2, NR4A3, NRP2, OGN, OGT, OSBPL8, OSER1, PAGE4, PBX1, PCF11, PCOLCE, PCOLCE2, PDCD4, PDIA3, PDIA4, PDIA6, PDPN, PEA15, PELO, PFDN2, PGM2L1, PGM3, PHLDB2, PIM3, PLAC9, PLAUR, PLD3, PLIN2, PLK2, PLPP3, PLTP, PMP22, PNISR, PNPLA8, POLR1F, PPP2CB, PPP3CC, PRDX1, PRDX6, PRELP, PRNP, PSAP, PTGES, PTGR1, PTGS2, PTN, PTP4A2, QSOX1, RAB11A, RAB18, RAB1A, RABGEF1, RARRES1, RARRES2, RBBP6, RBM39, RBP1, RCAN1, RCN2, REEP5, REL, RELB, RELT, RFLNB, RGCC, RHEB, RHOQ, RNASE4, RND3, RNF146, RNF149, RORA, RPRM, RRAGC, RSPO3, RSRP1, RTN3, RTN4, RYBP, S100A10, S100A11, S100A16, S100A2, S100A6, SAR1A, SAT1, SDCBP, SDF2L1, SEC61B, SELENOK, SELENOP, SELENOS, SERINC1, SERP1, SERPINA3, SERPINF1, SERPING1, SF1, SFN, SH3BP5, SLC16A7, SLC19A2, SLC25A33, SLC25A37, SLC39A14, SLC3A2, SNRNP70, SOD2, SPAG9, SPARCL1, SPART, SPATS2L, SPOCK1, SPOCK3, SPON2, SPSB1, SQSTM1, SRGAP1, SRP19, SRRM2, SRSF5, SRSF7, SSR4, SSTR2, STK17A, STX11, STX4, TACSTD2, TAGLN2, TAPBP, TBC1D15, TDG, TENT5A, TGFBR1, TGFBR3, THAP2, THBS1, THBS2, TIMM17A, TIPRL, TLNRD1, TMBIM1, TMBIM6, TMED5, TMED9, TMEM165, TMEM258, TMEM38B, TMEM41B, TMEM50B, TNFAIP3, TNFAIP6, TNFRSF12A, TNPO1, TOR1AIP1, TOR1AIP2, TPM3, TRABD, TRAF4, TRAM1, TRIM56, TSLP, TSPYL1, TTC3, TUBB2A, TUSC3, TXLNG, TXN, TXNRD1, UAP1, UBE2H, UBE2Z, UBXN4, UFM1, UGDH, UGP2, USP36, VAMP2, VASN, VCP, WBP4, WDR45B, WSB1, WTAP, XBP1, YES1, YME1L1, YWHAE, YWHAH, YWHAQ, ZBTB43, ZC3H12A, ZDHHC9, ZFP36, ZMYM2, ZNF207, ZRANB2

Column: 12276_2025_1573_MOESM2_ESM.xls-Supplementary_Table_13-Unnamed_17
Genes (183): AEBP1, ALPL, ANGPTL2, ANKH, ANKRD28, ANTXR1, APOL2, APP, ASPN, B4GALT1, BAMBI, BGN, BICC1, BNIP3, C1orf54, CADM1, CCDC3, CCN1, CCN2, CCNG2, CD276, CD9, CDC42EP3, CDH11, CDKN2A, CERCAM, CITED2, CKAP4, CKB, CLEC11A, CLMP, CNKSR3, COL12A1, COL16A1, COL1A1, COL1A2, COL3A1, COL5A1, COL5A2, COL6A3, COL8A1, COPZ2, CPE, CSF1, CTHRC1, CTNNB1, CTSK, CTSZ, CXCL12, CXCL14, DCN, DDIT4, DEPP1, DLX5, EDIL3, EFEMP2, EFNA5, EMILIN1, ENAH, ENPP2, ERRFI1, EVI2A, FAP, FBLN1, FBLN7, FCGRT, FGFR1, FKBP10, FLRT2, FMOD, FNDC3B, FSCN1, FXYD6, GADD45G, GALNT1, GAS1, GGT5, GJA1, GLT8D2, GOLIM4, GOLM1, GPNMB, HAPLN1, HERPUD1, HES1, HSPG2, HTRA1, ID2, IGF2, IGFBP4, IRX3, JCHAIN, KCTD12, KDELR3, LAMB1, LAPTM4A, LAYN, LIMCH1, LMO7, LOXL1, LPAR1, LSP1, LUM, MAFB, MAP4K4, MARCKS, MDK, MFAP2, MMP11, MMP14, MMP2, MT-ND3, MT-ND4, MT-ND5, MT1E, MT1X, MXRA5, MXRA8, MZB1, NBL1, NNMT, NPC2, NR3C1, NRP2, OLFML2B, OLFML3, P3H4, PALLD, PCOLCE, PDGFC, PDGFD, PDPN, PFN2, PIK3R1, PLD3, PLEKHA5, PODNL1, POSTN, PPA1, PRRX1, PRSS23, PSAP, PTPRS, QKI, RAB31, RAI14, RCAN1, RCN3, RETREG1, RGS3, S100A10, S100A13, S100A4, SCRG1, SDC1, SDC2, SELENOP, SERPINF1, SERPINH1, SERTAD4, SESN3, SFRP2, SH3BP5, SMOC2, SNAI2, SPARC, SRP14, SSPN, SSR4, STK17B, THBS2, TIMP3, TPST1, TSC22D3, UNC5B, VCAM1, VCAN, VIM, WIPF1, YPEL2, ZEB1, ZFHX4, ZFP36L2
